Source: Rummagene, which extracts columns of genes from supplementary tables. Genes are given as human symbols even where the study used another organism, and not in the table's order.

Genes (32): FASLG, C1QB, PEPD, KRAS, C4B, PSMB8, SLC7A7, C1QA, TREX1, RAG2, DNASE1, CYBB, C2, RNASEH2A, ADAR, PTPN11, PSMB4, C1R, PRKCD, IFIH1, RNASEH2C, STING1, C4A, PSMA3, SAMHD1, SHOC2, C1S, C1QC, ISG15, RNASEH2B, ACP5, DNASE1L3
Column: fimmu-09-02496.nxml--Locus
Caption: the genes that have been found to cause monogenic lupus or lupus-like phenotype (Figure **1**)  List of genes identified to cause monogenic lupus or lupus-like diseasesTRAPAdenosine deaminase, RNA specificC1qC1rC1sC2C4NADPH oxidase 2DNASE1DNASE1L3FASFASLIFIH1ISG15KRASLysosomal Alpha-mannosidasePEPDPRKCDPSMA3PSMB4PSMB8PTPN11RAG2RNASEH2 ComplexSAMHD1SHOC2SLC7A7STINGTREX1

Genes (22): PRKCD, PEPD, PSMA3, STING1, DNASE1, RAG2, SLC7A7, FASLG, KRAS, C4A, C2, PSMB4, FAS, PSMB8, SAMHD1, PTPN11, TRAP, SHOC2, ISG15, TREX1, IFIH1, DNASE1L3
Column: fimmu-09-02496.nxml--Protein

Paper: PMC6232876
